Paper: PMC11846864
Gene lists read by software from the paper's tables and supplementary files (Rummagene). Names were converted to human gene symbols, whatever the organism studied; row order is not kept.

Column: 42003_2025_7736_MOESM1_ESM.pdf-4-Gene
Genes (18): AQP1 SOX2 PAX6 MSX1 BMP4 LMX1A OTX2 WNT3 CLDN3 NEUROG2 HES5 NOTCH2 NOTCH1 LEF1 MAP2 HES1 KCNJ13 IGF2
